Gene lists read by software from the paper's tables and supplementary files (Rummagene). Names were converted to human gene symbols, whatever the organism studied; row order is not kept.

Genes (6): BHMT2, PRDM9, QKI, ZNF248, ZNF300, ZNF718
Column: 13072_2017_Article_118.nxml--Biological_pathway
Caption: of genes involved in biosynthetic processes, nucleic acid metabolic processes and methylation process (Table **2**)  Biological pathways identified by pathway analysis of the differentially methylated genes in ATR-X34.60.01ZNF274ZNF486ZNF300DPPA4ZNF248PRDM9

Genes (7): ALG10B, ATF7IP2, CTDP1, DPPA4, TFB2M, ZNF274, ZNF486
Column: 13072_2017_Article_118.nxml--Biosynthetic_process

Genes (6): CTDP1, PLPP2, QKI, TFB2M, UBE2U, ZNF718
Column: 13072_2017_Article_118.nxml--Nucleic_acid_metabolic_process

Genes (6): DPPA4, PRDM9, ZNF248, ZNF274, ZNF300, ZNF486
Column: 13072_2017_Article_118.nxml--Methylation_process

Paper: PMC5345252
